Paper: PMC7272426
Source: Rummagene, which extracts columns of genes from supplementary tables. Genes are given as human symbols even where the study used another organism, and not in the table's order.

Column: 41598_2020_65975_MOESM2_ESM.xlsx-Sheet1-Unnamed_1
Caption: Supplementary Table 1
Genes (148): ABHD8, ACAT2, ALDH1A1, AMY1C, ANG, ANXA1, APOBEC3B, ASF1B, ASGR1, ASPRV1, BAHCC1, C2CD4C, CACNG6, CALHM2, CAPN5, CCDC80, CCNE2, CEACAM1, CEACAM5, CEACAM6, CEBPG, CHAC1, CHAF1A, CHI3L1, CLGN, CNTNAP2, CORO1A, CPE, CR2, CRYBG2, CTSF, CXCL1, DACH1, DAPP1, DBN1, DDIT4, DDX3Y, DLX6, EPPK1, ESPL1, FAP, FERMT2, FGF21, FGG, FLRT3, FOXL1, FXYD4, GADD45G, GAMT, GINS2, GJB3, GLDC, GYG2, H1-2, H2AC19, H2AC6, H2AC7, H2AC8, H2BC17, H2BC18, H2BC5, HAPSTR1, HES7, HEYL, HLA-B, HLTF, HOXD10, HOXD3, IFIT2, IL20RB, IRF8, KCNJ8, KCNMB4, KDM5D, KIAA1210, KLHL29, KLK7, LAMP3, LCN15, LOC100129098, LRP4, LRRN1, MAOB, MAT1A, MCM2, MCM5, MEGF6, MGLL, MKI67, MLPH, MUCL1, MYBL2, MYO10, NIBAN1, NPM2, OLFML3, ORC1, OXGR1, PCLAF, PDE3B, PDE5A, PIK3R3, PLAU, PLEKHM3, POLA2, POPDC3, PPP1R14C, PRY2, PTP4A3, PTPRH, PTPRN2, PXDC1, QPRT, RAD54L, RASL11A, RGS16, RMI2, RNASE4, RNF144B, SCGB2A1, SELL, SEMA5A, SERTAD4, SH3BP4, SIRT4, SLC5A1, SOCS3, SPC24, SPINK1, SPINK5, TEK, TENT5C, TG, TMEM236, TMEM47, TMEM63C, TOGARAM1, TONSL, TRIM13, TRPM6, TUBB, UGT2B7, VAV3, WDFY4, WNT5A, XDH, ZFY, ZNF256
